Paper: PMC9849403
Source: Rummagene, which extracts columns of genes from supplementary tables. Genes are given as human symbols even where the study used another organism, and not in the table's order.

Column: 41598_2023_28167_MOESM7_ESM.xlsx-Exhaustion_Genes-T_cell_exhaustion_genes_from_Guo_et_al
Caption: are shown. Circles denote FDR < 0.05. Immune signatures are provided in Supplementary Table **S6**  Supplementary Information 7
Genes (81): PSMC3, SIRPG, KRT81, GPR25, STMN1, RGS1, DNPH1, LAYN, TOX, IDH2, NDFIP2, COTL1, PHLDA1, VCAM1, SARDH, CD27, ITGAE, ISG15, TNIP3, PRDX5, MYO7A, RAB27A, APOBEC3C, CCL3, PARK7, HLA-DRA, TIGIT, RANBP1, TPI1, ACP5, CTLA4, CTSD, SAMSN1, CKS2, PTTG1, FASLG, ANXA5, KRT86, PRDX3, CD38, GALM, SNAP47, PSMB3, RGS2, HLA-DRB5, SIT1, COX5A, TNFRSF18, DYNLL1, PDCD1, IGFLR1, CCND2, BST2, LAG3, CD82, CD63, PSMD4, ATP6V1C2, CXCR6, IFI35, DUSP4, CD7, SYNGR2, PDIA6, FKBP1A, HAVCR2, GZMB, CDK2AP2, DDIT4, TNFRSF9, HMGN1, ITM2A, TNFRSF1B, UBE2L6, CXCL13, ENTPD1, RBPJ, FABP5, SNRPB, PSMD8, IFNG

Column: 41598_2023_28167_MOESM7_ESM.xlsx-Trm_Genes-Trm_genes_from_Clarke_et_al
Caption: are shown. Circles denote FDR < 0.05. Immune signatures are provided in Supplementary Table **S6**  Supplementary Information 7
Genes (48): WHRN, TMEM200A, RBPJ, ACSL4, INPP5F, DOCK5, MKI67, ARHGAP11A, PHLDA1, PTMS, KRT86, UAP1L1, SARDH, CAPG, MYO7A, ETV1, SLC27A2, PGLYRP2, ITGA1, HASPIN, KLRC1, PDE4A, ZNF683, SPRY1, GOLIM4, KIF5C, CXCR6, PDCD1, SRGAP3, DAPK2, XYLT1, TMIGD2, PCLAF, CTLA4, CLNK, JAML, XCL1, CHN1, CD226, AFAP1L2, ATP10D, IVNS1ABP, ATL2, ITGAE, ADAM19, ATP8B4, AHI1, GPR25

Column: 41598_2023_28167_MOESM7_ESM.xlsx-Stemness_Genes-CD4_and_CD8_T_cell_temness_genes_from_Andreatta_et_al
Caption: are shown. Circles denote FDR < 0.05. Immune signatures are provided in Supplementary Table **S6**  Supplementary Information 7
Genes (16): MAL, AQP3, S1PR1, SATB1, SELL, CD40LG, KLRB1, LEF1, TCF7, TXK, TRAT1, IL7R, PASK, CCR7, LTB, GPR183

Column: 41598_2023_28167_MOESM7_ESM.xlsx-Cytotoxicity_Genes-CD8_Cytotoxicity_genes_from_Szabo_et_al
Caption: are shown. Circles denote FDR < 0.05. Immune signatures are provided in Supplementary Table **S6**  Supplementary Information 7
Genes (68): CHN2, F2R, EOMES, PLAAT3, DAPK2, DKK3, APOBEC3H, PDGFD, NCR1, CX3CR1, TGFBR3, FGR, GZMK, ADGRG1, KLRG1, ZNF683, CST7, SAMD3, CMC1, PLCG2, PTGDR, TPRG1, RCAN2, CD8A, CTBP2, ABCB1, ZEB2, LILRB1, KLRF1, PLEK, DTHD1, PPP2R2B, SYNGR1, KLRC4, C1orf21, SCD5, AOAH, COLGALT2, FGFBP2, CYRIA, HLA-DPB1, CTSW, FCRL3, ADRB2, KIR2DL4, FKBP1B, CCL5, S1PR5, CADM1, KLRC2, CLIC3, GALNT3, TTC16, MXRA7, C12orf75, CD8B, TYROBP, KLRD1, NKG7, FCGR3A, SYTL2, TMCC3, FCRL6, CD244, B3GAT1, GNLY, SETBP1, KIR3DL2

Column: 41598_2023_28167_MOESM7_ESM.xlsx-Cytokines_Genes-CD8_Cytokine_genes_from_Szabo_et_al
Caption: are shown. Circles denote FDR < 0.05. Immune signatures are provided in Supplementary Table **S6**  Supplementary Information 7
Genes (70): FASLG, PRDM1, TIMD4, ST8SIA4, NKG7, CCL4L2, IER3, MSC, ZBED2, IL26, TNFRSF9, CCL4, XCL2, MICAL2, SLC4A10, CCL20, RCAN2, CCL3L3, CCL3, SDC4, SEMA4A, FAM3C, SLAMF1, PRF1, PHLDA1, XCL1, ZBTB32, HAVCR2, FEZ1, ELOVL6, EGR2, IL10, TNF, JAKMIP1, NCS1, IL18RAP, DRC9, GZMH, CEBPD, SLC27A2, BATF3, IFNG, GZMA, LTA, CD226, CCR1, ZEB2, SEMA7A, CD70, KLRC1, METRNL, SPAG1, CRTAM, RDH10, CSF2, ADAM19, ADAP1, TNIP3, ATP8B4, SLAMF7, PLEK, PTMS, CCR5, CXCR6, LAG3, HOPX, GZMB, ULBP2, KLRD1, IL9
